Source: Rummagene, which extracts columns of genes from supplementary tables. Genes are given as human symbols even where the study used another organism, and not in the table's order.

Genes (6): FGD2 FGD5 FGD3 FGD4 FGD1 FGD6
Column: injuryprev-2021-044483.nxml--Unnamed_4
Caption: we recruited women (n=2) and men (n=9). Details of the participants are shown in **table 1**  Demographic characteristics# FGDFGD1FGD2FGD3FGD4FGD5FGD6FGD7FGD8FGD9FGD10

Paper: PMC9340019
